Source: Rummagene, which extracts columns of genes from supplementary tables. Genes are given as human symbols even where the study used another organism, and not in the table's order.

Genes (14): HLA-DMA, HLA-DMB, HLA-DOA, HLA-DOB, HLA-DPA1, HLA-DPB1, HLA-DQA1, HLA-DQA2, HLA-DQB1, HLA-DQB2, HLA-DRA, HLA-DRB1, HLA-DRB5, PTGDR
Column: BNEO_NEO-2024-000463-mmc1.pdf-16-Unnamed_0

Paper: PMC12311508
